Paper: PMC12525504
Source: Rummagene, which extracts columns of genes from supplementary tables. Genes are given as human symbols even where the study used another organism, and not in the table's order.

Column: ijms-26-09645.nxml-Table_1-GENES_Genotypes
Genes (15): ELMO1, CPVL, COL5A2, ASAH1, HYAL1, IGF1, ANLN, ACVR1, CTSG, HYAL3, FRZB, TG, COL9A2, XIRP2, BMPER

Column: ijms-26-09645.nxml-Table_3-GENES
Genes (12): BMPER, CPVL, FRZB, ACVR1, XIRP2, IGF1, COL9A2, HYAL3, ELMO1, HYAL1, ANLN, COL5A2
